Source: Rummagene, which extracts columns of genes from supplementary tables. Genes are given as human symbols even where the study used another organism, and not in the table's order.

Genes (7): BGLAP, COL1A1, FN1, GAPDH, IBSP, RUNX2, SPP1
Column: nanomaterials-12-01619.nxml--Protein
Caption: I, Roche, Germany. Primer sequences for the osteogenic genes of interest are given in **Table 2**  PCR primer sequences of genes implicated in different osteogenic pathwaysALPBSPCOL1A1FN1GAPDHOCNOPNOSXRUNX2

Paper: PMC9147489
